Paper: PMC4947524
Source: Rummagene, which extracts columns of genes from supplementary tables. Genes are given as human symbols even where the study used another organism, and not in the table's order.

Column: emss-68646.nxml--Hugo_ID
Caption: very large (325 and 360 kDa isoforms), has a very high net electrical charge (**Extended Data Table 1**)  Proteins ranked by predicted net charge at pH 7ASPMSRRM2NEBSRRM1CCDC168ZNF729ASH1LHRNRSRRM5C2orf16KMT2AMUC6MK167SFI1ZNF91NKTRFLGZC3H3ZNF99SRRM4RBBP6PRPF4BZNF208ZNF721SRRM3ZNF808C1orf167Charge of core histonesHIST1H3AHIST1H2BAHIST1H4AHIST1H2AA
Genes (30): ASH1L ASPM C1orf167 FLG H2AC1 H2BC1 H3C1 H4C1 HRNR KMT2A LRTM3 MUC6 NEB NKTR PRP4K RBBP6 SFI1 SPATA31H1 SRRM1 SRRM2 SRRM3 SRRM4 SRRM5 ZC3H3 ZNF208 ZNF721 ZNF729 ZNF808 ZNF91 ZNF99
